Paper: PMC8426172
Source: Rummagene, which extracts columns of genes from supplementary tables. Genes are given as human symbols even where the study used another organism, and not in the table's order.

Column: mmc2.xlsx-S2-Gene
Caption: 1,356 tumor immune-related genes in TCGA was extracted and analyzed by univariate Cox analysis (**Table S1**)  Table S1. 1356 tumor immune-related genes in The Cancer Genome Atlas
Genes (1353): RXRG ACKR2 HLA-DQA1 IL15 GDNF VTN IL31 TNFRSF12A STC2 CNTFR PAK1 AMELX CCL25 GDF3 TNFRSF10D S100A10 BST2 FAM3C PIK3CB TNFSF18 RABEP2 FGFR3 NR0B2 IFNA13 IFNA6 CMTM1 PRF1 CSF1R IL3RA IRF7 LEP CBL IL17RB IL26 NPY CHP1 ZC3HAV1L HTR3E DEFB112 IFNLR1 TNFSF13 IFNW1 OSM HSPA5 CXCR2 JAG1 MBL2 BIRC5 CD3G SYTL1 CIITA IL17RE LTBP3 GRAP2 FABP3 DEFB105A GDF2 RAC3 CD79A NMBR DEFB125 TNFRSF13B IL1R1 CKLF SEMG2 CCL17 KLRK1 SEMA4F SSTR1 NR2F6 RNASEL PRKCA XCR1 ISG20 IL1RN ORM1 NLRX1 CSH1 PGF CCN1 NR1D1 RLN3 TNFRSF8 IL12A MANF C8G MAPK1 GALR3 SEMA7A INS-IGF2 OGN GRN PSME1 GDF7 LTB4R2 NTF3 ARG2 APLNR MC1R IL2 FLT3 SOS2 PRLH FSHR AEN RORA IL17C IFNA1 GPR33 CXCR5 CYBB IFNA7 ESRRA NFYB BID RAET1L ANGPTL7 CD14 CGB5 IL2RG CCL16 FGF2 CALCRL EPO SDC1 NR2F1 MUC5AC RETN NFATC3 CRIPTO3 TNFSF14 S100A9 IL21R FGF10 PIK3CG CRABP2 GDF5 RSAD2 NR3C2 SCG2 KLRD1 IL17F SRC TNFRSF11B OBP2B FCN2 FIGNL2 VEGFB GMFB AGT PCSK1 FYN CSPG5 LMBR1 FGF11 LEPR BMPR2 NR4A1 CMTM7 DEFB110 TNFSF4 SSTR2 CCN3 TGFB3 IL33R EDN1 NENF HRAS PGLYRP2 GPR32 IL22RA1 CSK OBP2A PI3 INSR S100A3 SKIC2 TMSB4Y CXCL9 ITGAL VAV1 CSF1 SEMA6C PTPRC PDGFD GZMB VIPR1 RNASE7 BMP10 SLC10A2 TMSB15B ESR1 LRP1 CD1C CYSLTR2 CD3E PSMD4 CTSL CD320 CD1D CDH1 GDF1 ANGPTL2 CRIM1 IL24 SERPINA3 FGF20 LEFTY2 CD1B CASP3 FGF12 TANK NFYA MSTN DEFA3 ACO1 DEFB104B CYLD RETNLB PIK3R3 DEFB123 KRAS AKT1 XCL1 ANGPT4 ARAF GPER1 PTPN11 STC1 AKT3 DAXX SEMA4D IFIH1 S100A14 RELA SEMA6A SLC29A3 GNLY CCL27 TAP1 IFNG CR2 CCL3L1 NFKBIZ CSH2 NCR3 LHB FGR NTS PENK OASL CRHR2 EPOR TNF IL23R PSMD2 CANX IL13RA1 HLA-B PSMD3 NEDD4 IL1A IFNGR2 PPY S100A13 DHX58 OXT CDNF PROCR PMCH PTX3 IFNA4 PTGS2 PLAUR SFTPA1 BPIFB2 GREM1 MC4R DEFB126 IL18 IFNK ITGB2 TAPBPL FOS KLRC2 CCL18 CST4 PIK3R5 JAG2 CAT TRH LTBP2 PI15 COLEC12 PIK3R1 B2M ADIPOR2 DEFB136 IL20 ANGPTL6 IAPP FGF1 EREG LGR5 CD244 CD1E GDF15 FURIN PTK2 NCR1 IL9 PTGER2 CCR5 BMP5 FGF14 PPP3R2 CRH CD70 CCL2 ESRRG ACKR3 TEC ICAM2 LTA FGF9 IL17RA CRLF3 BMP6 JUN FGF16 IL1R2 SEM1 SDC4 CCL15 CETP CGB1 PDIA2 ISG15 IL34 HLA-DOA C5AR2 PAK2 APOBEC3H HTN3 BECN1 CTSE NCR2 MET PLXNC1 UCN IL6 BPIFC DEFA5 DEFB135 MCHR2 CD74 FPR1 ANGPT1 CRP HLA-DPA1 IFNA10 ZAP70 DEFB107B CXCR1 ADIPOR1 NAMPT ITK IGF2R MAPK14 DEFB115 PTGFR THRB ENG ANGPTL1 HMGB1 IL11RA MR1 VIPR2 CHP2 NRG3 HRG CMKLR1 CRLF2 TGFBR1 ILK PGC HJV MTNR1A TGFA PSME2 MMP9 PF4V1 PRDX1 IL17A RBP4 TNFSF12 BMP1 PRLHR IRF5 FGF22 FAM3D PTAFR PAEP THRA STAB2 HLA-E CXCL16 OPRM1 PDGFC EDN2 S100P BMP15 DEFB1 GPI LBP LECT2 NFATC1 LACRT IKBKE CCN2 TGFB2 RXFP3 DDX17 IRF9 CDC42 LIMS1 CGB8 CALCR S100G TNFRSF9 CD40 THPO NR5A2 APOBEC3C CD8A GIPR GLP1R VAV3 NFKB1 CXCL17 SH3BP2 GDF6 VGF PIK3CD NR6A1 KIR2DS4 TEK NOX3 SLC22A17 AVPR1A RBP7 CLEC11A DEFB131B CTSB IL23A PAK4 NR1I3 IFNA8 KIR2DL3 PF4 ABCC4 QRFP CRLF1 F2RL1 NR1H3 INHBE NR4A2 GCGR MAVS INSL5 CD1A PTH1R GHRH ROBO1 S100A8 PSMD11 MDK LTBP4 AQP9 IL1RAP OSMR HSPA1L RFXAP TNFRSF1A MAPK3 BMP2 GFAP DLL4 PNOC OSGIN1 CGA NGFR AGER SEMA4G IFNA17 ELN SHC1 PLXND1 CD28 NDRG1 LEFTY1 NPPC RORC HDGFL3 LYZ MMP12 GPHA2 PSMC6 GRB2 SST DCD TSLP SCGB3A1 DEFB124 APOD CCL5 NPR3 TNFSF13B DUOX1 IKBKB TNC MIF VCAM1 HSPA1A CTLA4 NR5A1 VAV2 IL33 MAP2K1 PGLYRP1 PGR CD209 TNFRSF17 HTR3A HLA-DQA2 IGF1 PTH PML SOCS1 SDC2 PSMD13 XCL2 ICAM1 MTNR1B EIF2AK2 HLA-DRB1 BPI TFRC HSP90AB1 RBP5 PDYN CXCR4 CCL8 DEFB129 PRKCQ PAK5 NR1H2 AGRP SH2D1B FGF6 FABP12 BPHL IL12RB2 SEMG1 NGF SEMA4A TNFRSF18 IL36RN PYY CRHR1 PROC COLEC10 CXCR6 DEFB119 CCL20 TGFB1 NODAL S1PR2 WFDC2 ACTA1 TNFRSF11A KDR UNC93B1 IFNA16 MUC4 CLCF1 IL32 GALR2 SEMA4C LCP2 CCR3 FCGR3A BCL10 CYSLTR1 PSMC5 OXTR MC3R ESR2 CXCL2 PRLR S100A7 WNT5A LTBP1 NRG1 PSMC2 NR1D2 TIE1 INHA TRHR VEGFA MICA IL17RD BCL3 SOD1 S100Z GPR17 ADRB1 CD81 FLT4 KCNH2 MARCO TRIM5 NTF4 SEMA3D DEFB134 FLT1 PTH2 CX3CL1 FGF13 TNFRSF25 IL13RA2 MPO PMP2 APOBEC3F S100A5 PPARA CACYBP CHIT1 OPRL1 LGR6 PTH2R STAT3 RNASE2 IL3 LCK PDGFB TNFSF8 TKFC JAK2 S100A16 TSHR IREB2 ADIPOQ RORB CALCA CSHL1 OGFR TCHHL1 FABP9 EGF PTK2B BMPR1B ACVRL1 HLA-C CD86 MPL CCL4L2 TLR2 SLURP1 RAET1G LMBR1L CHUK BMP4 VIP CX3CR1 VEGFC NR1H4 INPP5D LCN6 MLN TNFRSF10B NOS2 ORM2 NCK1 DEFB131A GHRL LCN12 PDGFA NUDT6 IFNA21 NR1I2 PSMD8 SFTPD IFNA5 EPPIN APOH SCT MSR1 CCL23 ICOS TYK2 KLRC4 S100A1 TLR4 THBS1 FABP7 SYK PSMD1 ROBO3 TMSB4X FGF7 NOX5 HLA-DRB5 GNAI1 ACVR1C UMODL1 IFNL2 S100A2 SFTPA2 FABP6 CDK4 DEFB116 ADRM1 CSRP1 ULBP2 IFNAR1 MX2 IL11 CMTM3 HLA-DMB ACTG1 CXCL13 NEO1 OPRD1 IL7 CCL24 LCN15 GNRHR ANGPTL4 CER1 GALP EED RAC1 IL2RA IL22RA2 IL20RB AIMP1 C3AR1 PIK3R2 GHRHR NR2E1 NFKBIA HCST APOM EBI3 TRPC4AP PTGDR2 KLKB1 LEAP2 MLNR PLTP CXCL8 FGF23 NFATC2 TNFSF10 LCN10 UTS2B SH2D1A CCL3 AR ERAP1 GLP2R SOS1 SORT1 IFNL1 ECPAS TPT1 BTC MASP2 FPR2 FGF3 AVPR2 PPP4C BPIFB4 PTGER1 APOBEC3A CCR6 NR0B1 KLRC1 CD4 DEFB107A RLN1 DEFB108B HSPA2 RXFP2 LIF LILRB3 TCF7L2 CCL26 NR4A3 GCG PLA2G2A GUCA2A TOR2A DEFB4A CXCR3 ERAP2 IL12RB1 PLXNA3 PDGFRB TXK TAFA4 ECD SAA2 ITGAV RLN2 WFIKKN1 PPARD NRP2 SPAG11A HLA-DOB ANXA6 ANOS1 INS LCN9 GBP2 CREB1 FGF18 CCL19 HDAC1 IL10RB CXCL14 RXRB NDP HSPA1B SLPI PLCG2 HLA-G BPIFB1 CGB3 EDNRB NFKBIE RASGRP3 SLC11A1 GSK3B PTGER3 FLT3LG TNFRSF10C TFR2 SEMA4B DEFB127 CMTM8 INHBB LTB PTGER4 NOX4 PRL CXCL3 CCL13 FGFRL1 SLIT2 HAMP RELB PLXNA1 MAP2K2 TUBB3 EDN3 DES CCL21 PLCG1 TAFA3 SEMA3E HBEGF VDR PGLYRP4 EGFR CMA1 PRTN3 TRIM22 IL17RC SEPTIN7 AGTR2 DEFB114 HLA-DRA PDK1 AMH PDF BDNF SEMA3A UCN3 GAST CD22 IRF1 GHR HLA-DPB1 FGF17 MCHR1 DEFB132 RBP2 TLR1 PPP3CC ADCYAP1R1 STAT1 TNFRSF4 CXCL5 CD19 GDF9 TNFRSF10A CBLC IFNGR1 SP1 FGF8 ALB HGF IFITM1 LAT CSF2 KLRC3 ADM2 GPHB5 LTF CSF2RA NFAT5 IL36R BMP8A IFNB1 HSPA8 CCL4L1 TNFRSF19 TAPBP ADA2 PSMC1 RXFP1 PAK3 IKBKG DMBT1 TMPRSS6 IL15RA TPM2 AP3B1 PSMD14 TRAF3 CMTM5 RARG UCN2 CCRL2 S100A6 PLXNA2 IL17D FAS AHNAK CD8B RABEP1 POMC LPA NRAS NFYC NOS1 PPBP DEFB104A RFXANK BMP3 LCNL1 IL27RA FGF4 BPIFA2 IL36A JUND AGTR1 IL1B PSMB8 IL4R IL21 NFATC4 IL2RB CTSS SEMA6B RXRA NR3C1 BMP8B AKT2 SLIT1 MIA CSF3 LGR4 AMBN IL6ST KIR2DL1 SLC40A1 REG3G CMTM4 CELA1 FSHB KNG1 DEFB4B PSPN RBP1 SPAG11B PLSCR1 TK2 LRSAM1 CCR1 PTGDR FGA IL12B FCER1G FCGR3B NR2F2 IL36G ACVR2B CCR9 SHC2 TAFA2 LCN8 ROBO2 PDGFRA TYMP CD79B NPPB A2M HTR1A HLA-F ULBP3 SEMA5B KL KIR2DL4 RHOA MASP1 NRG2 ACVR2A SEMA3G HLA-DMA IL36B HSPA6 LIFR CRIPTO CXCL6 C3 C5AR1 RIGI PSMC3 FGFR1 LCN1 TAFA5 FABP5 PTPN6 HDGF PRDX2 MALT1 APOBEC3G PSMD5 ACKR1 CMTM6 IFNE BMP7 ANGPTL3 SSTR5 CRABP1 HLA-A TRIM27 FABP2 HTR3B NOD2 CCL4 PIK3CA PSMD10 PPP3R1 LYN GIP S1PR1 ANGPTL5 IFNA14 TNFAIP3 NPPA KITLG INHBA PDIA3 IDO1 NFKBIB DEFB121 DEFA6 PPP3CA CGB7 SDC3 IL16 OLR1 INHBC HCK MAPK8 HSPA4 HMOX1 PLAAT4 SCTR VEGFD GNRH1 CALR GAL EDNRA SBDS KIR3DL2 ENDOU GDF10 IL10 R3HDML LALBA SEMA6D AZU1 NOX1 OAS1 TGFBR2 IL18R1 CXCL11 CTF1 SHC4 TLR8 ULBP1 TLR7 F2R MYDGF FGF19 BTK ZYX TAP2 TYROBP SPP1 GREM2 IRF3 PAK6 IGF1R IL17B HNF4A BACH2 IL38 TG IL37 IL10RA IGF2 IFNAR2 GNRH2 RARA TNFSF9 MAP3K14 IL27 DCK PSMD7 CNTF S100A7A BPIFB6 DEFB105B CCR10 KIR3DL1 TACR1 IL5 IL5RA TMSB15A HLA-DQB1 PRKCB GMFG IL7R PPARG SOCS3 SEMA5A CSF3R RFX5 FASLG VIM NRP1 GDF11 S100A11 MX1 UBXN1 CCL3L3 TXLNA UBR1 ZC3HAV1 TNFSF11 CARD11 IL4 BPIFA3 CCR8 ACKR4 PTHLH TGFBR3 SEMA3C CXCL1 FGF21 IFNL3 PLAU GRP PGLYRP3 ADAR ADM ISG20L2 DEFB113 MC2R NR2E3 TNFRSF1B HTR3C TLR3 CD72 DEFB118 CSF2RB DEFA4 RASGRP1 INSL3 BPIFA1 LANCL1 PDCD1 MAP3K8 RARB CCR7 CAMP PTN TNFRSF14 CBLB CGB2 C5 AZGP1 KIR3DL3 PLXNB1 PLXNA4 DEFB106B IFI30 CCL14 NR2C1 ELANE CCL28 NRTN IL20RA SHC3 APLN PCSK2 ESRRB PSMC4 LTBR CXCL12 UTS2 JAK1 ESM1 CD3D REG1A CCL22 RNASE3 MICB CHGA NRG4 CCL11 BLNK FGFR2 DEFB128 RAC2 AVP HTN1 HTR3D CCK CCL1 CLDN4 TNFRSF21 FAM3B IL9R NOD1 SAA1 TAFA1 DKK1 IL19 OSTN IL6R LGMN GH2 GHSR BMPR1A CXCL10 BPIFB3 CCR4 PDGFRL NR2C2 INSL6 CTSG CD40LG CMTM2 NPR1 BRD8 IL22 PSME3 CLEC4M FGFR4 GRK2 HSP90AA1 CD48 NMB ADRB2 GH1 SEMA3B NPFF PTGDS IL25 BRAF PLXNB3 FCGR2B IL18RAP MAPT LCN2 ELAVL1 CORT CHGB NCK2 TNFRSF13C PPP3CB LTB4R IL31RA PSMD6 CALCB AVPR1B TINAGL1 FGF5 AMHR2 IL13 TAC1 PROK1 PLXNB2 RAET1E EPGN SECTM1 AREG DUOX2 SEMA3F HFE LHCGR PGRMC2 ARTN SPINK5 INSL4 TMSB10 S100B TSHB PROK2 CCL7 FCGRT FABP4 TBK1 OPRK1 GKN1 TNFSF15 PPIA HNF4G IFNA2 ARRB1 PRKCG CD247 ACVR1B SERPIND1 RAF1 S100A12

Column: mmc6.xlsx-S1-Symbol
Caption: The immune-related pathway genes were downloaded from the website of ImmPort (https://www.immport.org/shared/home) (**Table S5**)  Table S5. The immune-related pathway genes downloaded from the website of ImmPort
Genes (1375): ARG2 ECPAS PLXNC1 ULBP2 CCL15 PPP3CB FSHB TAP1 AVPR1A CRABP1 IL24 FGFR4 CSHL1 ADAR TNFRSF11B MC1R CD3G BPHL TNFAIP3 CSF3R EGFR LACRT ACO1 IGF1R AQP9 ANGPTL3 TNFSF10 EDNRB CD1A NR4A1 DCD SECTM1 CGB2 SEMA6A HTR3A PTGER1 VIM IFNE GAL RFXAP PSMB8 CXCR6 PIK3CD DEFB123 BMP7 SEMA4C SDC2 GREM1 CSRP1 FAM3C ZAP70 IFNA2 OAS1 RORB CCR1 IFNA4 CD22 EDN3 MICB TOR2A IFNL1 ADIPOR1 TNFRSF8 AP3B1 CCL4L2 HSPA5 DEFB125 IL18 LCN15 CNTFR FGF14 LEAP2 PSMD1 CD40LG FLT3 DMBT1 NOS2 HTR3C KIR2DS1 CD8B NRP2 PLXNA4 CGB7 UMODL1 FGF4 OSM AHNAK TFR2 CDNF IL2RG MMP12 SLC10A2 CKLF MLN CAT INSR S100A14 NFKB1 PRDX2 NRAS IL34 NR0B1 RASGRP3 GDF2 KLRC2 DHX58 RXFP3 IL10RA GNRH2 BPIFC KNG1 ESRRG IL20RB PSMD3 CXCL1 GRN LGR4 VEGFC HLA-DPA1 DEFA1 SEMA3F AMHR2 APOBEC3H HLA-DRB1 RNASE2 IL13RA2 IDO1 CXCL11 IL17C IL4R NODAL NOS1 FSHR OPRL1 CLCF1 NR4A2 SLURP1 RFX5 SST TRH TGFA CCR4 PGLYRP4 DEFB129 NR4A3 ULBP1 C5AR1 SCTR NEO1 CD1D REG1A CAMP CMTM2 IL18R1 CD1E BMPR1A CRP STC1 PRF1 BTK BLNK FGF19 FAM3B NR6A1 TAFA5 APOM CXCR1 TNFRSF17 IL26 ORM2 IL17B NR3C2 DEFB105A BDNF SHC2 TLR3 PGRMC2 LOC102724971 S100A3 IFNA8 BMPR1B RBP1 NFYC TMPRSS6 FGF20 TYMP PDCD1 ENG RETN VDR ITGAV XCL1 ROBO3 PTPN11 CD244 CD1C KLRK1 PAK6 CD81 PPP4C NFAT5 C3 FGFRL1 CMTM3 IL6 ELAVL1 LTF XCR1 CDC42 ANXA6 TRIM5 SEMA3C CBL TNFRSF4 LEP MBL2 NCR2 CSH1 ICAM2 FABP12 HNF4G IFNA17 HTR1A CSH2 KRAS DEFA6 APOD CIITA FGF10 SHC4 CNTF NRG1 CD247 GPHB5 GFAP RAET1G CXCL17 LTBP4 PTH1R RORA DEFA1B TACR1 ISG15 ACVR2A CD28 CRHR1 CCK AKT2 DEFB121 MC2R S100A10 CCL21 CXCL16 FGF9 SEMA3G QRFP SLC11A1 RLN1 IL17A NRP1 CCL3L1 NOX5 HFE HJV RELA KIR3DL3 NRG4 CRHR2 PROC PLXNB3 SEMA3A PCSK1 FGF5 ADRB1 HSP90AB1 UTS2 INHA JAK2 CORT TNFRSF18 AGTR1 SYK VEGFA CELA1 TNFSF14 TAFA1 ANGPTL2 SLPI IL1A LTBP1 LCN9 SEMA6C ALB PDF OASL VAV2 CRLF2 SPP1 GDF5 FCER1G IGK ESR1 DES PPP3R1 EBI3 GHRH LGR5 HLA-G LRP1 HLA-DPB1 CSF2RA IL3 LALBA ADA2 CGB1 BMP3 ACVRL1 STC2 NPR1 NOD2 PENK SEMG1 CSF3 CDH1 LAT GRAP2 INSL3 MTNR1A CGB5 BMP15 CHGB IAPP FGF7 CCL25 HSPA8 HLA-DOB NR1H3 ANGPTL4 CREB1 TNFRSF25 CD74 PIK3CG PPARA CLEC11A FCGR2B CMTM4 PRL PTAFR WFIKKN1 CD79B NR2E3 S100A1 FGF12 PSMD13 SLIT2 TPT1 PTGDR NCK2 RNASE3 S100A6 CGA CD320 PDGFB IREB2 BMP5 BRAF TRPC4AP DEFB115 AGRP IL22 CXCL12 CD3D CXCL8 PLXNA3 IL25 GH1 APOBEC3A DEFB104B TNF NFKBIZ HLA-DRB5 NGFR SDC4 HMOX1 SDC3 GCG CCL4L1 EDNRA NFKBIB HLA-DMB IFNA7 NMBR CD70 TLR7 IL23A IFNAR1 DEFB131A APOBEC3G GREM2 ACTA1 RIGI FURIN ENDOU INS-IGF2 EPGN S100A9 JUND PTGS2 KIR2DS4 C5 MAPK14 ISG20 NFKBIA IL11RA GPER1 COLEC10 IL7R RAF1 IL7 IL5RA IL2 NR2F1 WFDC2 IL17F FABP2 VAV3 RSAD2 MET IFNLR1 MPO KIR2DL3 ESRRA IL9 TNFRSF21 INHBA SSTR1 BPIFA1 MAVS IL10RB MAP3K14 SEMA4D PSME1 NRG3 IGH RLN2 NFATC1 RARB PDGFD RXRA IFNA5 PIK3CB BMP1 FAM3D BIRC5 EED PSMD2 PML CD79A F2R RAET1L CD209 APOBEC3F PDGFRA DEFB104A FOS RABEP2 VTN IL1R1 IL36R IFNAR2 DCK LMBR1 RAC3 FGF3 PDGFC NOX4 ISG20L2 CHP1 BMP6 IFNA10 PRLR GBP2 CMTM6 RXRG FGFR2 NTF3 TNFRSF10C SEMA4A TNFRSF13C FGF17 IFNA14 PF4V1 MLNR FAS CTSE MAPK3 PTN RBP7 NR1H2 ADM2 NR2C2 CYLD HLA-F NTS FABP6 CMA1 TLR2 IFNA16 IL17RA SOS1 CXCR4 ITK SH2D1B CTSS ELN PSMD7 AMELX ITGB2 CARD11 NR0B2 LGMN PGLYRP1 CHP2 HGF GIPR TNFSF11 GRP TGFBR1 PCSK2 AMBN IFNA1 PTH2 MR1 CHUK CMTM5 BID BPIFA2 CTF1 TAPBPL VEGFD IL15 ADM GPHA2 FABP4 HRG TFRC TMSB4Y TEC RXRB PIK3R3 CCR5 MSR1 S100A13 BPIFB3 CHIT1 CBLC GDNF CALCR FCGR3A GPR17 MANF OXT ARTN DEFB1 OPRM1 IL9R CCN1 SYTL1 DEFB106A CCL13 CD8A FGF2 LTA IL17RE S100A12 CER1 PLCG2 LOC102723407 WNT5A RXFP2 TUBB3 PGF CD14 FABP9 SFTPA1 NOX1 KLRD1 GALR3 CCL4 C3AR1 HTR3D PSMD5 PIK3R5 KLRC1 PRLHR CRIM1 PLXNA2 CD40 TANK A2M TNFRSF6B PDGFRB TMSB15B HLA-DQA2 IL1R2 CD4 LEPR GPR32 CCR3 PTGDS IL11 KLKB1 IL21R HAMP HLA-DQB1 PSME2 F2RL1 GPI FLT4 APLNR ACVR2B BST2 IFNL2 BCL3 UCN DUOX1 FGF16 MTNR1B SP1 HTN3 ZC3HAV1 HBEGF PDGFRL AEN ACVR1C TLR1 PSME3 CCL18 REG3G JAG1 TNFSF12 SAA2 OSGIN1 VIPR2 FGFR1 SH3BP2 S100A11 PDYN NFATC3 CCR7 PYY TRIM27 RLN3 ACKR2 LIFR ERAP1 GRB2 PSMC5 DEFB132 NR1D2 OBP2A CXCL3 FGF18 IFNK RBP4 PMP2 AVPR2 EPOR LCN10 SEMA4F CYSLTR2 ADIPOR2 GZMB SRC IL1RN STAT3 CCL19 PGLYRP2 IFIH1 ECD KIR2DS3 CRH FIGNL2 BMP4 IL20 S100A16 ELANE DLL4 SEMA7A CCL5 TCHHL1 GALR2 MAP2K2 SOD1 PSMD4 HTR3B SPAG11B FABP3 SLC40A1 NDRG1 RAET1E TGFB3 HLA-B SCT AIMP1 NOX3 CR2 NCOR2 IFNA13 PNOC NCK1 SEMA5A GH2 IL22RA2 PSMC3 NFYA CYBB ACKR4 DEFB114 NCR3 TNFRSF12A IFNA6 RFXANK TNC SAA1 HSPA1L HNF4A CSK TMSB15A EPPIN GMFB TNFSF18 LMBR1L ABCC4 DEFA5 RARA OSTN NOD1 S1PR1 DEFB134 DEFB119 VGF KLRC3 PIK3CA IL31 PPP3CC BPIFB1 SEPTIN7 INHBB FGF23 UBR1 PLAU CTSL TSHB DEFB113 ZYX CST4 CD48 NRG2 HLA-DRB4 JAG2 VIPR1 OLR1 CMTM7 TNFRSF1B LYN TCF7L2 KL HSPA1A IL32 HSP90AA1 GKN1 IRF1 ACKR1 CD3E ANGPT1 GALP MC4R OBP2B NPPC ARAF GDF11 RABEP1 TLR4 NLRX1 PRKCQ HLA-A GMFG FGA TNFSF13B DAXX GSK3B NTF4 TINAGL1 LILRB3 IL27 AKT3 CXCR5 IL1B IL1RAP KIR3DL1 PDK1 AVP IL36B GNRH1 SORT1 TAC1 THRA S100A5 GRK2 LANCL1 SKIC2 DEFB136 PAK2 CANX GHRL SERPINA3 OGN IL16 NFYB TNFSF9 GAST TNFSF8 CCL11 PSMD8 CRLF3 FGF13 NPPA UCN3 CD1B PLAAT4 IGF1 APOH CCL3 TLR8 CXCL2 IL37 THPO OXTR IL36A IL33 CRLF1 TG IL17RC TBK1 IKBKB MARCO IL15RA LCNL1 NR2F2 CX3CL1 MX1 TSHR NGF IFNG CCL16 AGER BPIFB2 FGF11 SEMA4B PROK1 HTR3E LHB MAP2K1 CCL7 FABP7 HRAS HSPA1B SSTR2 BPIFA3 IKBKE DEFB126 CXCL10 KIR2DS5 DEFB135 CCL2 PSMD10 LGR6 IFI30 CSF1 RORC MUC5AC TGFB1 NRTN PLXND1 IL13 OSMR FLT1 RHOA IL17RB PSMD11 TNFRSF1A IL17RD CCL8 ROBO2 CCL17 MUC4 IL33R ADRB2 CALR SDC1 SEM1 CX3CR1 PRKCG OGFR S100A7 HLA-DMA LBP GCGR UTS2B MICA IL18RAP KLRC4 FGR ROBO1 CTSG VCAM1 GNLY TNFRSF10A ACKR3 DEFB116 HDAC1 AREG PAK4 FABP5 SPAG11A CETP DEFB110 HSPA2 EREG DEFB4A PTGDR2 LEFTY2 ANGPTL1 IL6R APLN DEFA4 UNC93B1 TNFRSF19 CTSB LPA IL12B DEFB130A CGB8 NR5A2 EDN1 FPR2 PRLH TGFB2 S100Z PTPN6 CXCL9 ANGPTL6 MIA GDF3 PPBP TIE1 TRAF3 TXLNA TNFRSF14 LEFTY1 PPIA S1PR2 TNFRSF10B IFNGR1 CASP3 GDF15 INHBE NENF NR1I3 PI15 IL38 KIR3DL2 GLP1R R3HDML CCL28 IL21 IL12RB1 IRF7 CCL23 NMB GIP HLA-DRB3 CSPG5 TNFRSF11A GHR C5AR2 NUDT6 PSMD6 C8G SEMA6D SLIT1 NDP BMPR2 CXCL14 SOCS1 MAPK1 RASGRP1 AZU1 PDGFA FCN2 INHBC LCN8 PPARG PLTP GDF7 PSMC6 IL23R HSPA6 MDK KIR2DL5A CSF2RB FCGR3B NAMPT MASP1 HDGFL3 IFNL3 PTH2R FASLG NFATC4 HDGF SFTPD TSLP RAC2 PPP3R2 DEFB107A DEFB124 CRIPTO ANGPTL5 THBS1 ERAP2 HMGB1 IL19 PTX3 LTB4R2 SERPIND1 IL2RA HLA-DQA1 S100G EGF AZGP1 NR5A1 CD19 ZC3HAV1L TAFA4 PLXNB2 PTGFR CLEC4M DEFB103B DEFB103A SHC3 GLP2R S100A8 NR2E1 PDIA3 CALCRL BPI IFNW1 GDF9 KCNH2 AGT TNFRSF13B RNASE7 MAPT PRKCB IL36RN MPL BPIFB6 NFKBIE LTBR ADRM1 DEFB4B LYZ INS SH2D1A FGF6 IFNGR2 PSMC1 BRD8 STAB2 S100A7A TNFRSF9 PAEP CALCA MYDGF TAPBP TXK S100B S100A2 PROK2 CRABP2 TGFBR2 EDN2 CCR6 IL36G SLC22A17 FYN MAPK8 NR2F6 IL3RA B2M ICOS PSMD14 PSMC2 MCHR1 PAK1 IRF5 THRB CCL24 IL12RB2 CYSLTR1 OPRD1 BECN1 ULBP3 CSF2 NR1I2 VIP IL22RA1 HCK MCHR2 FGF22 CCR10 KIR2DL4 DEFB130B KIR2DL1 TNFSF13 IL4 PSPN TK2 RNASEL NR3C1 IL10 AGTR2 CCL20 SEMG2 NFATC2 LTB4R DEFB128 IKBKG EPO LCN6 MIF CRIPTO3 CXCL13 CSF1R GNAI1 RBP5 LTBP3 TRHR IL2RB PTPRC DEFB107B AMH PTH LCK DEFB112 CALCB PLA2G2A ORM1 GHRHR RELB LTB PIK3R2 HCST DEFA3 PGR PPARD SOCS3 PTGER4 MALT1 PAK3 S100P CD86 ACTG1 FPR1 IL12A ANGPTL7 INPP5D LIF CLDN4 SEMA6B CACYBP MSTN NR1D1 SEMA4G ESM1 LTBP2 FGF21 FLT3LG IGF2R INSL5 EIF2AK2 DUOX2 PLXNB1 TPM2 CCL1 AR TMSB4X CHGA MAP3K8 KITLG TNFSF15 IFNB1 XCL2 BPIFB4 APOBEC3C CXCR2 VAV1 IRF3 PPY CCRL2 RETNLB CCL27 ANOS1 LCN12 DEFB108B PTK2B VEGFB FGF8 CCN3 GDF6 IRF9 INSL4 TMSB10 PRDX1 KIR2DL2 PRTN3 ANGPT4 OPRK1 PAK5 BMP10 LCN2 HLA-DOA RBP2 LHCGR CCL22 ADIPOQ PLAUR JUN PTHLH CMTM1 IGF2 IL27RA SEMA3B TRIM22 ADCYAP1R1 MX2 PTGER3 COLEC12 HTN1 SCG2 UBXN1 UCN2 SSTR5 CD72 HLA-E DEFB105B NPPB CCL3L3 NR1H4 PSMC4 DDX17 CGB3 TAP2 ITGAL PGLYRP3 PF4 CXCR3 LECT2 CDK4 RXFP1 GUCA2A SEMA5B ICAM1 INSL6 IL31RA CCL26 PTGER2 NCR1 SFTPA2 TNFSF4 LRSAM1 SCGB3A1 LIMS1 CTLA4 MMP9 LCP2 IFNA21 NEDD4 AVPR1B IL13RA1 GDF10 PTK2 POMC SLC29A3 PROCR STING1 DEFB118 BMP8A MASP2 ILK TAFA2 KDR IL5 SHC1 CBLB CCL14 PLXNA1 NPY SOS2 IGL DEFB106B HLA-C CMKLR1 NPFF SBDS CMTM8 CCR9 SEMA3D BMP2 TKFC FGFR3 LCN1 PDIA2 BCL10 NPR3 SPINK5 TEK CCN2 IL20RA GNRHR SEMA3E ARRB1 DEFB131B TGFBR3 PI3 CXCL5 IL6ST RAC1 RARG CXCL6 PPP3CA PMCH IL17D PGC PLCG1 BTC HLA-DRA AKT1 HSPA4 GHSR BMP8B MC3R TAFA3 GPR33 CCR8 FCGRT FGF1 NR2C1 DKK1 PLSCR1 STAT1 PRKCA TNFRSF10D GDF1 BACH2 TYK2 ESRRB ESR2 TYROBP JAK1 DEFB127 PIK3R1 IFITM1 ACVR1B

Column: mmc4.xlsx-S4-Gene
Caption: As previously described, we obtained 883 DEGs (**Table S3**)  Table S3. 883 DEGs between subtypes
Genes (883): USP51 FGL2 DOK3 BRSK1 CELF2 ABI3 TMEM35A HLA-B FBXO27 SLC37A2 PTPN7 CD79A SULT1C4 GPM6B NCAM1 ARHGAP30 DOCK2 KANK4 IL2RB MAST1 MZB1 HLA-F SQOR CXCR6 VANGL2 UPK2 SAMD11 SDK1 KCNH2 MECOM HLA-DMA B4GALNT4 GNGT2 PSMB10 CD53 IL16 ARMCX1 ATP6V1B1 GIMAP2 GBP1 RGS1 HLA-DPA1 RBP1 PLA2G7 SRGN TRPV2 EGFL6 SECTM1 ERBB2 PTGS1 TPSAB1 C1orf162 IHH FBXO2 NOL4L HMGA2 NFE2 LY86 LAMA1 LGALS2 TUBB4A TMEM150B CD300LF EFHC2 NEO1 TNFRSF19 C1QL1 KIF5C APOL6 GNAZ NCF2 AQP9 NUPR1 WNT2 PRIMA1 IL18 BIRC3 SASH3 LRRC17 CAPN13 LILRB2 APOBEC3C IGF2 CD3E TRIM46 ADAM8 CD86 CD69 MYCL EBI3 MLKL DEF6 SBSPON DNER MPP2 CCL18 EMID1 CPM ARHGAP45 GPR137C CCL5 CFD SPAG16 TUBB2B YBX2 B2M ATAD3C MACROH2A2 CCL4 CLEC7A PGAP4 JAK3 RASL10B CRISPLD1 CCDC8 CD48 SIRPG RFTN1 MS4A4A C1QC PRAME P2RY8 PALM LRRC25 FAM107A CGREF1 OXGR1 FXYD6 PCP4 HOXB9 IL2RG ANXA1 CCL3L1 MFAP2 LILRA5 VPREB3 MAP2 LGR6 XCL2 MYEOV CLEC4A CD7 PRSS21 CYBA FYB1 CLEC10A SLCO2B1 VTCN1 SIGLEC10 ADGRL2 TMEM190 FPR1 KCNK15 TNFSF12 SLA UST HLA-DRB1 PLAGL2 IGSF3 CCND2 KCNAB2 MXRA5 PLPP3 INPP5D KCNG1 TFPI2 CCRL2 RAMP3 CSF2RB IFFO1 MS4A7 FRZB GZMB PTP4A3 TYROBP HLA-DQB1 KLHDC7B ANKRD22 TMEM101 RND2 ITGAM ARHGDIB SMIM10L2B CIB2 PRAP1 COL9A3 ADGRG5 HLA-DRA KLK8 CXCL11 NPTXR NCKAP1L VGLL1 IRF2BPL IL32 DUSP9 ALPL NR1H3 THSD4 TRO HMOX1 APOBEC3G HSD11B1 CARD11 ZNF660 SOWAHD SLC10A4 SST CD3G SEPTIN1 GIMAP7 TDRP PARVG SLA2 CCL17 IRF8 EBF4 MB21D2 ZNF608 APOL1 KLRB1 MATK LILRB1 APBB1IP AMBP GPR173 HIF3A CLCN4 CCR1 PPP1R14C SLC7A4 ZNF439 INA ADAMTS15 LINGO1 PEG10 MUC5B IFIT1 ACSL5 ADAM33 APOC1 TSPOAP1 SPI1 FBP1 IL10RA PCED1B CCL4L2 THBS3 ATP1B2 KIF7 GATA2 MLPH CALHM6 FSD1 OCA2 DOK5 CYBB RASSF5 PTPN22 SIGLEC9 PTN TCF15 FBXO17 OLR1 TRPM2 LST1 LOXL1 MSC TNFSF9 LGR5 ACY3 CD247 NECTIN3 LCP1 DAAM2 SCRN1 CCL3 NME3 LRFN1 CD6 C1GALT1C1L TMEM221 EPHB2 CXCR3 HAVCR2 TENM4 APOBR STON1 SLC4A3 TENT5C ENHO HNF1B IL2RA CAMK2B LAIR1 PIK3R5 CDH3 SMIM24 CNTN3 BEX3 PTX3 SSC4D CD2 FGF9 SIT1 DOK2 PALM3 GZMK MNDA CDKN2A GMFG RHOH UCHL1 PNMA8A SCGB2A1 GGT5 EMP3 SEZ6L2 LTBP3 ANKRD65 PODXL2 ELAPOR2 C16orf54 TMEM59L TBC1D10C LILRB4 IRF1 SLC38A3 ZFP92 DMKN SOSTDC1 MUC4 GRB7 DIPK1B EFNB1 APOBEC3D NQO1 CPNE7 CXCL13 DUSP15 PSTPIP1 MST1R SDC2 EPHB6 PHGDH SCNN1G CARD16 SAMSN1 BATF SCNN1B FGFR3 MSLN SEMA6A SEMA6C TANC2 UBD NACAD HPDL THBS4 FERMT3 WASF1 OSCAR RIMS4 FBLN2 BCL2A1 CD3D CASP1 CD74 CACNA2D2 PNMT MDFI UGT2B7 LRRTM1 COL26A1 CDH6 CD163 HPN HLA-E STX11 RCOR2 METTL24 CTLA4 IGSF6 GLI3 DZIP1 HOXB3 ECRG4 COL9A2 FOXP3 PBX1 SLC2A10 MLF1 SIGLEC14 HLA-DPB1 EDA PCSK1N CD72 NCF1 SYNGR1 SEPTIN3 VAMP5 SPMIP5 PTPN13 EVI2A SLC25A27 MUC20 FREM2 LTB PHYHD1 GLDC PTAFR CD180 RASAL1 FAM3B NPL GIMAP1 FJX1 STRA6 EPHX4 FCGR2A CD4 CTSW TRIM17 C2 GPR183 NREP ITGAL FAM78A VASN RETREG1 NUPR2 CDON CPXM2 ADAMDEC1 CXCL9 ITGB7 FCGR3A DLX6 CCL2 HK3 GZMM LPXN TSPAN7 BMF CCNJL NNMT CD84 GZMA GDF11 NRCAM TMSB15A TNFRSF4 SIX1 IKZF1 UPK3B BAIAP2L2 LYPD6B PRSS2 HLA-DQA1 BST2 AIF1 WLS ETNK2 ARHGAP9 SPEG ZNF711 CDKN1A ARHGAP25 HLA-DOA SIGLEC1 SYT11 TFF3 TCF7L1 TMEM178A CRABP1 CD37 PDCD1 CRABP2 TRIM29 BCAM ACKR3 ZNF667 SLAMF6 SLAMF8 PNMA6A SMIM10L2A COX4I2 DIRAS3 NAV1 LSP1 PLEK SFTA2 CCL19 AOAH S100A2 TRIL REEP2 HLA-DMB IDO1 CDKN1C SPON1 TLR4 PFN2 PRSS12 ZNF683 CD38 CSF2RA PLA2G2D GNG4 COL11A2 NAP1L3 AOC1 SPN TRAF1 SLC22A17 FZD7 CCL22 ACKR1 KCNIP3 OLFM2 SOBP CD5 CYTH4 SMARCD3 EVI2B MRC1 MYO1F GRIK5 CSTA CNTFR CPT1C KATNAL2 GABRE C3AR1 CD8B MPEG1 SAMD12 TRAM1L1 KLK7 IL18BP IL12RB1 HGD GJB6 ITGAX ITGA7 PNOC SYNDIG1 BATF2 NSG1 ARMCX2 TYMP TNFRSF1B RNASE6 ANKRD45 EFS TREM2 TNNT1 WARS1 EPHB3 LAG3 MFNG CD274 C1QB LYNX1 SELL CLEC4E RCSD1 GGT7 PTPRC LY96 MS4A6A CTSK CST7 ELAPOR1 SYT13 CLUL1 PNMA3 PSD3 DPP4 CLEC2B MYO1G THRB RSPO4 NCF4 NLRC3 FOXA2 CDKN2B L1CAM ADD2 ESM1 KCTD1 NLGN4X PFKM IGF2BP2 ASS1 ADAP2 ITM2C FBN3 WNT7A SLC7A7 EMX2 FOXO6 PLTP TASL LEMD1 NKAIN4 TIGIT SPDEF LAT2 WT1 RAC2 PTGDS LYZ CP MAB21L4 LAPTM5 EFNB3 GPRIN2 CORO1A VCAM1 APOBEC3H DERL3 SCUBE3 CCR7 NALF2 CXCL10 CD14 PLCB2 CD44 TAP1 ACP5 ITM2A ANKLE1 GPC3 LRRN1 HOXB8 NPTX2 HLA-DRB5 CLDN6 SOCS1 SLC7A8 ELN SLC26A7 OBSCN LDOC1 VWCE PIM2 ERP27 GPSM3 HLA-DQA2 SFTPD KRT5 PDE6B GSTM2 ARSL EDN2 RASL11B TMC8 SV2A CACNG4 GIMAP4 S1PR4 MT2A ZNF423 GIMAP6 VSIG4 FPR3 GPC6 CCL8 HAS3 NFATC4 VAV1 EPHA4 ERBB4 SCX BCL11A SH2D1A CPE PLEKHG4B IKZF3 ACAP1 SDK2 PTPRU NCCRP1 LPAR3 CYTL1 MSR1 CD300C GPR68 BCORL1 TMTC1 SERPINA1 SALL2 ASAP3 IGSF9 JSRP1 NFAM1 RDH10 LCP2 AKNA TNFRSF14 DAPL1 SLAMF7 MBOAT2 CILP2 CLDN9 TUB MILR1 KIF1A AGAP2 IGFBP2 CYTIP GABBR1 MARCO CFAP300 WAS MTURN IFI6 PIGR CCDC88B GNLY CD19 EFNA3 FBXO6 MNX1 MDFIC MYOZ1 ATP2A3 PRF1 TGM2 CCR5 ZNF462 GPC2 IL17RD SYT7 ZBED2 FCGR1A CSF1R APLP1 CFI GPR84 ICAM1 TUSC3 BEX1 FCMR GIMAP8 SFN HCK PXDN DLX3 CTSS CHODL BEND5 RASAL3 BTK SLC25A35 CD79B MSI1 ISG20 SLC47A1 PPP1R16B APOE JAML NXPH4 PRTFDC1 GZMH BEX2 TPSB2 GDAP1 SLC27A6 MEX3A TIPE2 CD8A PLAAT1 DRAM1 IL7R IL15RA ZNF300 WDR86 PELI2 NLRC5 CD52 JCHAIN GLIS2 RNF150 GPR65 COXFA4L3 CFAP91 FAM110B CD27 C1QL4 FGFRL1 SNX20 WNT11 C1S IGLL5 LCK FBN2 ZFTA ALOX5AP CBX2 COL23A1 APBB1 HLA-DQB2 RASSF10 BTNL9 DLX4 APOL2 MFSD6L CD96 ZAP70 BCAT1 GBP2 ASPNAT OBSL1 FGR CPAMD8 TAGAP HCST SLC16A2 RTL5 BMP7 MMP9 RAB39B LRRN2 GYPC TMCC3 SLC15A3 BOC NMU STON2 C1QA PSMB9 TDRD5 MMP12 CMKLR1 DYDC2 BIN2 SULT4A1 NKG7 STAT4 LY6E GBP5 GBP4 VSIR SFRP4 CD300A FCGR2B OGDHL ITGB2 PLAAT4 CRLF1 WIPF1 PDCD1LG2 CCL21 APOL3 WFDC2 HCLS1 ART5 KLF2 SUSD4 ROR2 FMNL1 FCER1G AKAP19 BNIPL NPR1 MAPK15 NYNRIN MACC1 LIFR KRT17 NPW COL4A5 ETV7 PIK3CD TNFSF13B SELPLG KCNJ12 SRPX PAIP2B BEX4 CTSF

Column: mmc5.xlsx-S5-gene
Caption: the threshold value of p < 0.05. Finally, 42 prognostic hub genes were obtained (**Table S4**)  Table S4. 42 prognostic hub genes were obtained
Genes (40): LDOC1 ATP1B2 CDKN2A CDKN2B PNMT DAPL1 DNER LRRN1 RASL10B PNOC SDK2 S100A2 IFIT1 TNFRSF14 DRAM1 EMX2 SCGB2A1 TMTC1 NCCRP1 SIX1 PGAP4 SLC47A1 KRT17 KRT5 LTB IL32 SST CHODL CRLF1 FXYD6 PARVG RASSF10 LRFN1 CPE THRB PTX3 AKNA TMEM178A SRPX HIF3A

Column: mmc3.xlsx-S3-Gene
Caption: analysis (Table S1), and 195 genes related to the prognosis of UCEC were obtained (**Table S2**)  Table S2. 195 genes related to the prognosis of UCEC
Genes (195): PTN GH2 PGR LCK PGF PLA2G2A ITK IFNA8 THRB SST IL13RA2 CSK IL17B PRL MX2 PTX3 NOS2 LGR4 RAC2 PRF1 PSME3 TMSB15B NCR1 CRLF1 NCR3 PDCD1 IL2RB IFNL2 MMP9 OSTN TRAF3 LHB UBR1 AGTR2 PSMD13 ZYX TNFRSF1B ANGPT1 HTR1A LTB4R2 NLRX1 CCN3 XCL2 GAL ICAM1 CXCL13 TOR2A ACKR3 CXCL9 NR3C1 TNFSF9 RAET1L CSF2 PNOC NOX3 NFKB1 CD3D AVP HLA-DMB SCG2 FGF22 AGTR1 IL32 SEMA4D BECN1 LCP2 CTLA4 MAP2K2 CHGB RXFP2 CHP1 NR0B1 PLXNB2 PSMC3 LTA CD247 IL21R IFNW1 PAK3 CTF1 RSAD2 AEN SEMA4B GRK2 IFNA2 SEMA6D IL20RA TAFA1 SH2D1A LRSAM1 FAS TNFRSF8 BPIFB2 PTPRC LHCGR LTB PGRMC2 SYTL1 CD3E DEFB110 TNFSF11 LTBR ZAP70 PROC CXCR6 PSMD6 CD19 ESR1 PCSK1 INS INS-IGF2 CCL4 TXLNA CMTM4 HTN3 CD8A CCL13 IFNA21 PCSK2 TNFSF12 DEFB115 TNFRSF14 TNFRSF18 REG1A MAPT FASLG CD1C CRHR1 GHR CTSB MC2R DEFB121 FABP6 C5AR2 GDF6 RASGRP1 HRAS CSRP1 CRHR2 HLA-DRB5 CD244 CER1 IL4R RHOA TSHR IL2RG GHRH NR2E1 DEFB128 CRABP2 ACTA1 NRG3 IFNA17 MMP12 HLA-DQA1 MYDGF DEFB106B CRH NTS GFAP PTPN6 GRAP2 TLR4 CCL22 CCL5 TNFSF10 IL12RB1 ORM2 CCK CD3G DEFB112 NPPB ANGPT4 IFNA4 CXCR3 SSTR2 HLA-DRA FURIN GNLY KCNH2 IFNE NPPA NR1I2 HTR3C TNFRSF1A ITGAL PLAU FABP2 IFNG GZMB CASP3 MC4R PMP2 CMTM6 NODAL
